Paper: PMC5408830
Source: Rummagene, which extracts columns of genes from supplementary tables. Genes are given as human symbols even where the study used another organism, and not in the table's order.

Column: 13059_2017_1212_MOESM1_ESM.xlsx-Bomba_et_al_TableS1_txt-Gene
Genes (161): EXOC4 LCAT MAP1A CLDN17 ACAN SLC8A1 EPB41L4A ZPR1 IL20RB MTMR3 ZNF804B CRADD ELMO1 AGBL1 SQSTM1 PAX7 APOE PARVB IHO1 APOC3 CCND3 ANGPTL4 SAP30L TCF4 CDH13 TMEM161B BCAS3 SOX6 PDE7B C3 PCSK9 TBC1D4 LPA VAT1L FOXA2 KCNQ1 LGR4 DMXL1 PDX1 LTA4H MAFB COL6A5 GNAT2 NOD2 CLMN FRMD5 TREM2 USP3 AP3B1 GPC6 PLPP4 FGF2 GRIA1 APOH INPP5F EVX1 CAMK4 TYW1B HBB TRIM68 NKX2-1 PAX4 SLC4A8 APOA5 VWF HNF1A LPL PTPDC1 STK32B ABCA6 TRIAP1 HLA-C SLC22A12 SYNJ2BP URB2 CETP MBIP PRKAG3 DCHS2 ANK3 SOX11 ACAD10 ABCA1 NFIX NOS1AP HDAC9 MEGF10 PRRC2C CFAP45 DOCK4 TNXB MPZL1 GLYAT ORMDL1 PAM CYP19A1 SLC39A8 FNBP1 TP53BP1 EN1 PRICKLE1 G6PC2 DLEU7 ADH5 PDE11A GABRG3 COL8A1 NFKBIE MAP4K2 NHEJ1 MTHFD2L CFAP221 GFI1B NPRL3 AFF1 ADIPOQ MOBP LDLR GLP1R KCNE1 APOB LRRK2 GBA1 NKAIN2 ANO4 ZFAND3 TNFAIP3 C9 LRRFIP1 TM4SF5 SYT11 APP CYCS SERPINA1 AR PRKD1 SMCO4 PCSK7 HFE CAPN3 B4GALT6 PLEKHG1 CBLC CHD3 TNFRSF1A GHR CCND2 MPP3 CCDC82 CACNA1G HNF4A ADAMTS3 WDFY4 DAAM1 TCF7L2 CTNNA2 WNT16 TRIP4 LIPG PSMB10 COL18A1
